Paper: PMC10777012
Source: Rummagene, which extracts columns of genes from supplementary tables. Genes are given as human symbols even where the study used another organism, and not in the table's order.

Column: mmc1.docx-0-Actively_infected_vs_Uninfected
Caption: Supporting information
Genes (90): ACTN4, AKIP1, AREG, BAG3, BCAR1, BEST1, BEX3, BRD3, CAPZB, CARHSP1, CENPV, CHPF, CIMIP2A, CLPTM1, CTNND1, CTSD, CXCL12, CYBA, DPP4, DYNLRB1, EIF1, ETFB, FAM50A, FBLN2, FKBP10, FKBP11, FLNA, FSCN1, FTH1, GBE1, GLTP, GNL3L, H2AJ, H3-3A, HEATR3, HFE, HGS, HMGCS1, HMGN2, IFITM1, IFITM2, IFITM3, IGFBP5, KIF1C, KLC2, MED18, MMP14, MRPL52, MT-ATP6, MT-CO1, MT-CO2, MT-CO3, MT-ND1, MT-ND4, MT1E, MT2A, MYH9, NAA50, NAGLU, NCOR2, NDUFS7, NICOL1, NREP, PFKL, PLAUR, PPIB, PRKAR1A, RAB5C, RAD23B, RND3, RPL12, RPL13, RPSA, SH3GL1, SLC1A5, SLC50A1, SLC7A5, SNX22, SPART, STRN4, TALDO1, TIMP2, TMEM205, TP53I11, TUBB4B, UNC5B, VAC14, VHL, VKORC1, YWHAB

Column: mmc1.docx-1-Latent_vs_Uninfected
Caption: Supporting information
Genes (81): AASDHPPT, ACVRL1, ADARB1, AK3, AKIP1, ASAH1, BBS2, BDNF, CAPN12, CAPZB, CARHSP1, CCDC142, CCNG1, CD164, CIMIP2A, CLIC4, CNN2, CXCL12, DEPP1, DEPTOR, DIPK1A, DPP4, DYNLT3, FAM50A, FAP, FBLN2, FNBP4, GLTP, GNB2, GNL3L, GPNMB, HBP1, HBS1L, HEATR3, HFE, IGFBP5, INSIG2, ITGA10, LDLRAD2, LTO1, LUC7L3, MBTPS2, MOSPD1, MRPL53, MT-ATP6, MT-ATP8, MT-CO1, MT-CO2, MT-CO3, MT-ND1, MT-ND4, MT-ND6, NAA50, NAV2, NDUFS7, NGLY1, NICOL1, NKTR, NME6, NREP, PLAUR, PNISR, PTP4A1, PYGL, RAD23B, RAP1B, RNF145, RPL12, SAMTOR, SDCBP, SELENBP1, SLC35F5, SLC50A1, SLC7A2, TNFRSF6B, TNKS2, TUBB4B, UBE2Q2, VAC14, VHL, VPS35

Column: mmc1.docx-2-Latent_vs_Actively_Infected
Caption: Supporting information
Genes (90): AKT2, AMBRA1, APIP, ARHGAP35, ARHGEF2, ATAD3B, ATP8B2, ATXN2L, AVPI1, BCAR1, BEST1, BRD3, CACFD1, CD14, CD276, CHUK, CP, CROT, CYGB, DMWD, EHD1, ETFBKMT, FASN, FBXO4, FKBP10, FLNA, FSCN1, FTH1, GANAB, GAS1, GNA11, GNL1, GPSM1, GPX7, HECTD3, HS6ST1, ING5, ITPR3, KCNG1, KCNMA1, KCTD21, KHSRP, KIF1C, KLC2, KLHL21, KLHL29, KMT2D, LONP1, MAFG, MAP3K11, MED18, MMP14, MOB3C, NACC2, NCOR2, NDST1, NFX1, NGLY1, NUDT15, PIGH, PIP4K2B, PLEKHF1, PLEKHH3, PLXND1, PROSER3, PRPS2, RALGDS, RMI1, RNF19B, RNPEPL1, RRN3, RRP1, SIAE, SLC1A5, SLC7A5, SNED1, SV2A, TCF3, TFE3, THBD, TMEM143, TTC7B, TXNDC16, UNC5B, ZBTB16, ZDHHC8, ZMIZ1, ZNF219, ZNF395, ZNF598
